Paper: PMC12017769
Gene lists read by software from the paper's tables and supplementary files (Rummagene). Names were converted to human gene symbols, whatever the organism studied; row order is not kept.

Column: elife-104439-supp3.csv--hgnc_symbol
Genes (734): A2M ABCA1 ABCC6 ABCC8 ABHD1 ABHD14B ACACB ACADS ACBD4 ACBD7 ACCS ACR ACRBP ACSS2 ACTA2 ADAM11 ADAMTS10 ADAMTSL2 ADARB2 ADGRA2 ADGRE2 ADRA2B AGT AKAP3 AKR7A3 ALDH16A1 ALDH1L1 ALDH3B1 ALOX12B ALOX5 ALPG ALPL AMHR2 AMIGO1 AMN ANG ANK3 ANKFN1 ANKK1 ANKRD24 ANKRD53 ANO9 AP3B2 APH1B APLP1 APOBEC3C APOBEC3F AQP6 ARHGAP25 ARHGAP33 ARMH1 ART5 ARX ATAD3C ATP1A3 ATP1B2 ATP2A3 ATP4A ATP6V1B1 AZIN2 B3GNT3 B3GNT8 BCAM BCL11B BEX5 BGN BLNK BMF BMP5 BST2 BTC BTNL3 C13orf46 C14orf39 C1QL4 C1QTNF6 C1R C1RL C1orf167 C1orf198 C2 C20orf204 C2orf66 C2orf68 C3orf18 CABCOCO1 CACNA1B CACNA2D2 CACNB3 CACNG5 CALB1 CALCRL CAPN8 CAPS CARMIL3 CASQ2 CATSPER2 CATSPERB CATSPERG CBX7 CCDC121 CCDC136 CCDC175 CCDC187 CCDC61 CCDC89 CCNB3 CD19 CD207 CD40 CD82 CD86 CDC20B CDH15 CDH26 CDH3 CDKN1C CEACAM1 CELF5 CELSR2 CERCAM CFAP144 CFAP91 CFAP92 CFD CGA CHGB CHRNB2 CHRNB4 CLCNKB CLEC18B CLEC4F CLPSL2 CNGA1 CNNM1 CNTN1 COL23A1 COL28A1 COL4A3 COL4A4 COPZ2 CORO1A COX6B2 COXFA4L3 CPAMD8 CPED1 CPLX2 CPT1A CRAT CRB2 CREB3L4 CROCC CT45A10 CTCFL CTF1 CTTNBP2 CUL9 CXCL12 CXCL2 CXCL3 CYP4F3 DCLK2 DCP1B DCT DDB2 DDIT4L DDTL DEGS2 DENND1C DEPP1 DERL3 DHRS11 DHRS2 DHX58 DIO2 DISP3 DKKL1 DLEC1 DMBX1 DNAAF3 DNHD1 DPY19L2 DQX1 DRC1 DRC12 DRD4 DTX4 DUOX2 DUOXA1 DUSP15 DUSP23 EBI3 ECEL1 EEIG2 EFCAB13 EFHC2 EHBP1L1 ELAVL3 EMID1 ENHO ENTPD2 EPHA3 EPHA7 EPHB6 EPS8L2 ESPNL ETV7 EZH1 FABP3 FAIM2 FAM228B FAT4 FAXDC2 FBLN2 FBLN7 FBN3 FBP1 FBXL16 FBXO2 FBXO24 FBXO43 FBXW12 FDXR FGF23 FIBIN FITM1 FLVCR2 FNDC4 FOXL1 FPGT-TNNI3K FREM1 FREM2 FRMPD1 FRMPD2 FSIP2 FUT3 GABBR1 GABRD GADL1 GAL3ST1 GAL3ST4 GALNT13 GASK1A GDF6 GDF7 GHRL GJB2 GLYCTK GNE GNG7 GNRH2 GOLGA8K GOLGA8N GOLGA8R GPC3 GPC5 GPHA2 GPM6A GPR161 GPR173 GPR179 GPR20 GPR68 GPRIN2 GPRIN3 GRHL3 GRID2IP GRIK4 GSTM2 GSTO2 GTF2IRD2 GUSB H1-0 H3Y1 HAAO HAO2 HCFC1R1 HCLS1 HFM1 HGFAC HLA-F HLX HMCN1 HRH2 HSD17B8 HSF4 HSPA2 HSPB1 HVCN1 ICAM4 IDNK IDUA IFI27L2 IFITM1 IGFBP3 IGFBP5 IGFBP7 IGSF11 IGSF5 IKZF4 IL12RB2 IL17REL IL18R1 IL18RAP INHBA INKA2 INPP5D INTS6L IQCM IQCN IQSEC3 IRAK3 IRF8 ISYNA1 ITGA2B ITGB4 ITIH5 ITIH6 JAKMIP2 JAKMIP3 JDP2 KANK3 KBTBD7 KCNB1 KCNC1 KCNH3 KCNH4 KCNIP2 KCNJ11 KCNJ2 KCNJ5 KIAA1614 KIF12 KLC3 KLHDC7A KLHL41 KLK13 KLK8 KLLN KNDC1 KRABD2 KRTCAP3 LAMA5 LAMB2 LAMP3 LARGE2 LCN12 LHX8 LLGL2 LMLN LMOD1 LMTK3 LOXL4 LPAR3 LRAT LRP1 LRRC3 LRRC32 LRRC51 LRRC66 LRRC75A LRRTM4 LTA LTBP2 LTBP4 LTC4S LTK LYPD1 MAGEB18 MAGEB2 MAGEB6 MAGEC1 MAGEC2 MAL2 MAMDC4 MAN2B1 MAP3K15 MAP6 MAPK10 MAPK4 MAT1A MATCAP1 MATN4 MC1R MCF2L2 MCTP2 MEIS3 MEOX2 MFSD2B MIMS2 MLXIPL MMEL1 MMP11 MOB3C MOSPD3 MPND MSL3B MSLN MT-ND5 MUC16 MUC19 MUC3A MUC4 MVB12A MYH7B MYLK3 MYOCD MYOD1 MYRFL MYT1 NAALAD2 NAGA NAGS NAP1L3 NDNF NDST4 NEDD9 NEIL1 NEXMIF NFAM1 NFASC NFKBIZ NGFR NHLRC4 NHS NKAIN2 NMUR1 NOXA1 NPAS3 NR2E3 NRP1 NRTN NTN3 NUTM2A NUTM2B NUTM2D NUTM2E NXPH3 NYNRIN OBSCN OBSL1 OCA2 OGDHL OLFML3 OPRL1 OSBPL5 OTOG OTUB2 OXER1 P2RX4 P2RX7 PACRG PACSIN1 PAGE2B PAK5 PAOX PAQR4 PAQR6 PARD6A PCDH9 PCDHA1 PCDHA10 PCDHA4 PCDHA7 PCDHA9 PCDHB13 PCDHB15 PCDHB16 PCDHB3 PCDHB4 PCDHB9 PCDHGA1 PCDHGA10 PCDHGA4 PCDHGA5 PCDHGA6 PCDHGA8 PCDHGB2 PCDHGB3 PCDHGB4 PCDHGB6 PCLO PCP4L1 PCSK9 PDE7B PDZD7 PDZRN4 PFKL PFN4 PGAM2 PI15 PIGZ PIK3R5 PIWIL4 PKNOX2 PLA2R1 PLCD1 PLD5 PLEKHA2 PLEKHG4B PLIN4 PLIN5 PLSCR4 PLXDC1 PMFBP1 PNMA3 PNMA8C POU3F2 PPFIA4 PPL PPM1M PPM1N PRB3 PRICKLE2 PRODH PROK1 PRR29 PRRT2 PRSS16 PRUNE2 PRX PSD PTCH2 PTCHD4 PTGER3 PTGER4 PTGS1 PTPN18 QARS1 RAB38 RAB39B RAB42 RAB4B RAP1GAP RARB RASGRP2 RASIP1 RASSF9 RAX RBP5 RDH16 RDH5 RGMA RHPN1 RIBC1 RIMS3 RNF207 ROR2 RPLP0 RPRM RRAGB RSPH1 RSPO3 RSPO4 RTN4R RYR1 SARDH SCN2A SCN4A SCN4B SCN9A SCUBE2 SEC14L2 SELENOP SEMA3B SEMA3G SEMA6C SEPTIN4 SEZ6L2 SGSM1 SH2D3A SH3TC2 SHE SHISA7 SLC13A4 SLC15A1 SLC16A11 SLC16A9 SLC17A7 SLC22A11 SLC22A14 SLC25A34 SLC25A42 SLC26A7 SLC27A1 SLC2A4RG SLC30A2 SLC38A3 SLC38A4 SLC40A1 SLC45A2 SLC4A11 SLC4A5 SLC4A9 SLC67A1 SLC6A13 SLC6A16 SLC6A3 SLC8A2 SLCO1A2 SLCO4C1 SMIM1 SMIM10L2A SMIM17 SMOC2 SMTNL2 SNCAIP SNED1 SNPH SNX22 SNX32 SOSTDC1 SOWAHB SOWAHD SOX9 SPATA18 SPATA20 SPDYE18 SPEF2 SPINT2 SPMIP8 SPMIP9 SRGAP3 ST8SIA4 STAB1 STAC2 STIMATE-MUSTN1 STRC STX1B SULF1 SULT1C2 SULT2B1 SURF1 SUSD2 SYN1 SYNGR4 SYP SYT13 SYT2 SYT3 SYT9 TAF11L11 TAF11L12 TAFA2 TBX6 TCP11 TDRD5 TEKT3 TEKTIP1 TEX46 TGFB1I1 THBS1 THEMIS2 TIPE1 TLCD2 TLCD4-RWDD3 TLE2 TLE6 TM7SF2 TMC5 TMEM145 TMEM150C TMEM176B TMEM178A TMEM179 TMEM232 TMEM25 TMEM253 TMEM47 TMEM63C TMEM91 TMPRSS13 TMSB15A TMT1A TNFRSF13C TNFRSF8 TNFSF15 TNS2 TOGARAM2 TOMM20L TOX TP53I3 TPPP TPPP3 TRAPPC6A TRDN TRIM10 TRIM15 TRIM45 TRIM6 TRIM73 TRPA1 TRPM4 TRPV4 TSPAN15 TSPAN2 TTLL6 TXNIP UBL4B UNC13A UPK1B USH1C USH1G USP51 VCAN VEPH1 VILL VIPR1 VMAC VWA3A VWA5B2 WFDC2 WNT16 WNT2B XAGE2 YPEL1 ZBTB12 ZBTB8B ZC3H12B ZC3H6 ZDHHC11B ZDHHC19 ZMAT1 ZNF185 ZNF233 ZNF235 ZNF467 ZNF491 ZNF497 ZNF534 ZNF560 ZNF594 ZNF671 ZNF846

Column: elife-104439-supp5.csv--Complexity
Genes (7): KRT1 KRT10 KRT3 KRT4 KRT5 KRT7 KRT9

Column: elife-104439-supp7.csv--cassette_gene
Genes (1230): A4GALT AAAS AARS1 ABCB10 ABCC10 ABCC5 ABHD16A ABHD17A ABR ABTB1 ACAA1 ACAD8 ACADVL ACAP2 ACIN1 ACO2 ACP1 ACSL1 ACSL5 ACSL6 ACSS2 ACTB ACTL6A ACTN4 ACY1 ADAM15 ADAR ADCY3 ADD1 ADD2 ADRM1 AGER AGPAT4 AGTRAP AK2 AKAP17A AKAP8 AKAP8L AKT1 AKT2 ALAS2 ALDH16A1 ALG2 ALKBH6 ALOX5 ALYREF AMPD2 AMT ANAPC2 ANK1 ANKLE1 ANKRA2 ANKRD49 ANKS3 ANTKMT AP1B1 AP1G2 AP3D1 AP4B1 AP5Z1 APEH APEX1 APEX2 APH1A APLP2 APOC1 APTX AQP1 ARAF ARFGAP1 ARFGAP2 ARFIP2 ARFRP1 ARG1 ARGLU1 ARHGAP11B ARHGAP27 ARHGDIA ARHGEF12 ARID4A ARL16 ARMCX6 ARRB2 ARV1 ARVCF ASB8 ASL ATAD3A ATAD3B ATAT1 ATF3 ATG12 ATG4B ATG4D ATG9A ATP5F1C ATP5MC1 ATP6V0A1 ATP6V1B2 ATPAF2 ATXN2L AURKB B4GALT7 BACC1 BAG6 BAHD1 BAX BBLN BCL2L12 BCLAF1 BECN1 BEX4 BIN2 BIN3 BRAT1 BRD8 BRD9 BSDC1 BSG BTG3 BTN3A2 BUD23 BUD31 C11orf21 C12orf57 C17orf58 C1orf159 C1orf162 CAD CALCOCO1 CAPRIN2 CARD8 CARM1 CARS1 CARS2 CASP2 CAT CBFA2T3 CBX7 CC2D1B CCAR1 CCDC14 CCDC159 CCDC88B CCND3 CCNDBP1 CCNE1 CCNJ CCNK CCNL1 CCP110 CCRL2 CCT2 CCT8 CD46 CD47 CD55 CD68 CDC16 CDC25B CDC26 CDC6 CDC7 CDCA3 CDIPT CDK11B CDK16 CDK2 CDK4 CDK5RAP1 CDK9 CDKAL1 CDKN1B CENPM CENPU CENPV CEP131 CEP83 CFAP410 CFLAR CGGBP1 CHD1L CHD2 CHD3 CHFR CHTOP CIB1 CIT CIZ1 CKAP2 CKAP5 CLC CLCC1 CLK2 CLK4 CMTR1 CNEP1R1 CNOT2 CNPPD1 CNTRL COA4 COG1 COG2 COL18A1 COMMD3-BMI1 COMMD4 COPE COQ6 COQ8A CORO1C COX11 COX18 CPAP CPOX CPSF4 CPSF6 CPSF7 CSDE1 CSE1L CSNK1D CSNK2B CTC1 CTDSP1 CTSA CTSB CTSL CTTN CTU2 CWC15 CXXC1 CYB5R1 CYB5R3 CYC1 CYP4F12 CYTH1 CZIB DARS2 DAZAP1 DBF4 DBF4B DCAF11 DCAF8 DCXR DDB2 DDT DDX11 DDX17 DDX39A DDX3X DDX42 DDX46 DDX5 DDX51 DDX55 DEF8 DEK DENND4B DENND5A DGKA DGUOK DHRS13 DHX37 DHX9 DIP2A DIS3L DLST DMAC2 DMPK DMTN DNAJA1 DNAJB2 DNAJB6 DNAJC11 DNAJC17 DNAJC5 DNAJC9 DNM1L DNM2 DNMT1 DNMT3B DNPEP DOK1 DOK2 DOK3 DPH1 DPH7 DRAM2 DROSHA DTL DVL2 DYNC1LI2 DYNLL1 E2F4 ECI1 ECSIT ECT2 EEF1B2 EEF1D EFTUD2 EHBP1L1 EIF2AK1 EIF2B4 EIF2B5 EIF4A2 EIF4G1 EIF4G2 ELAC2 ELL2 ELMOD3 ELOA ELOVL1 EMC1 EMC10 EMC8 EMG1 EMID1 ENDOG ENOSF1 ENTR1 EOLA2 EP300 EPB41 EPB42 EPOR EPRS1 ERAL1 ERFE ERGIC3 ERMAP ESPN ESRRA EVL EWSR1 EXOC7 EXOSC10 EXOSC8 EXOSC9 EZH2 FAAP100 FAHD2A FAM120A FAM193B FAM20B FAM219B FAM3A FAM76B FANCA FAS FASTK FASTKD4 FAXDC2 FBRSL1 FBXL6 FBXO30 FBXO7 FBXO9 FBXW2 FDXR FECH FGFR1OP2 FHDC1 FHIP1B FIGNL1 FKBP1A FLCN FLOT1 FLOT2 FMR1 FNBP4 FOXJ2 FPGS FRRS1 FTSJ1 FUBP3 FUS FUZ FXR2 FYRD1 FZR1 G6PC3 GAB3 GABARAPL1 GAD1 GADD45A GALNT5 GALT GANAB GAPVD1 GBGT1 GCLC GDPD5 GET4 GFI1B GGA2 GIGYF2 GLA GLMN GLMP GLRX3 GLUL GLYR1 GMPR GNB2 GNPAT GNPDA1 GORASP1 GPATCH4 GPCPD1 GPHRA GPHRB GPKOW GPR108 GPR137 GPS1 GRAP2 GRN GSDMB GSE1 GSK3A GSTK1 GSTZ1 GTF2H3 GTF2I GTF3A GTF3C5 GTPBP1 GUK1 GUSB HADHA HAGH HARS1 HAX1 HDAC1 HDAC7 HDLBP HECTD4 HERC1 HERPUD1 HES6 HEXA HEXD HGS HIKESHI HIPK3 HJURP HM13 HMBS HMGN1 HNRNPA1 HNRNPA2B1 HNRNPAB HNRNPD HNRNPDL HNRNPH1 HNRNPH3 HNRNPL HNRNPM HP1BP3 HPS1 HPS4 HSF1 HSP90B1 HSPD1 HTRA2 HUWE1 HYAL3 HYI IARS1 ICE2 ID2 IFI27L1 IFT122 IFT172 IKBKB IKBKG IL17RC IL40 ILF3 ILK ILKAP IMPDH2 INF2 INO80E INPP4A INTS1 INTS11 INTS3 INTS6L IP6K2 IST1 ITGB7 ITPA IVNS1ABP IWS1 JMJD6 JMJD8 KANSL2 KCNH2 KCNN4 KDM6A KEL KIF18B KIF22 KIF23 KLF6 KLHDC3 KLHDC8A KLHDC8B KRT13 LAS1L LAT LBR LDB1 LGALS3 LGALS8 LGALS9 LIG1 LINS1 LMO2 LOC102724594 LOC728743 LPCAT3 LPCAT4 LPIN2 LPXN LRP8 LRRC14 LRRC57 LRRCC1 LSM14B LSM4 LTBP3 LTC4S LTO1 LUC7L MACROH2A1 MAEA MAN1A1 MAN1B1 MAN2A2 MAN2C1 MAP2K2 MAP2K3 MAP2K7 MAP3K4 MAPK14 MAPKAPK5 MARK3 MAST3 MATR3 MAU2 MAX MAZ MBD1 MBD4 MBOAT2 MCL1 MCM2 MCM5 MCRIP1 MCRIP2 MCRS1 MDM2 MDN1 MDP1 MECR MED12 MED15 MED16 MEF2D MEN1 METTL1 METTL22 METTL26 MFF MFN2 MIA3 MIB2 MICAL1 MICAL2 MIGA2 MINDY3 MINPP1 MITD1 MKNK1 MKNK2 MKS1 MLST8 MLX MLXIP MMS19 MON1B MOSPD3 MPC1 MPDU1 MPI MPP1 MPPE1 MRI1 MROH1 MRPL16 MRPL32 MRPL55 MRPL9 MRPS11 MRPS16 MRPS2 MRPS27 MRRF MT1X MTCH1 MTMR3 MTRF1L MTX1 MUC1 MVD MXD3 MXD4 MYB MYEF2 MYL6 MYNN MYO19 N4BP2L1 NAA10 NAA20 NAA40 NAGPA NAP1L4 NAPA NAPRT NARF NAXD NBN NBPF11 NCAPD3 NCBP3 NCOA4 NCOR1 NCSTN NDEL1 NDOR1 NDUFAF8 NDUFS8 NELFA NFE2 NFKB2 NFYC NGLY1 NHLRC3 NIP7 NME4 NMNAT3 NMRAL1 NMT1 NOC3L NOLC1 NOP56 NOSIP NPIPA1 NPIPA2 NPIPA7 NPIPA8 NPIPB11 NPIPB3 NPIPB4 NPIPB5 NR1H2 NR1H3 NRBP1 NT5C2 NT5M NTMT1 NUBP2 NUCLEOLIN NUDC NUF2 NUMA1 NUP107 NUP210 NXF1 OAZ1 OGA OGT ORC6 ORMDL1 OS9 OSBP2 OSER1 OXSM PA2G4 PABPC1L PABPC4 PACSIN2 PAF1 PAN2 PARP12 PARP6 PBX2 PCBP2 PCID2 PCIF1 PCNA PCNP PCNT PCNX3 PCSK7 PCYOX1L PCYT2 PDE7A PDHA1 PER1 PET100 PHB2 PHF21A PHF7 PHOSPHO1 PHRF1 PI4KB PICALM PIDD1 PIEZO1 PIGG PIGL PIGQ PIK3IP1 PIN1 PITRM1 PKLR PKMYT1 PLA2G6 PLCB2 PLEKHH3 PLEKHM2 PLRG1 PMAIP1 PNISR PNP PNPLA2 PNPLA6 POFUT2 POLA2 POLD1 POLE POLE2 POLG POLR1H POLR2M POLR3E POMT2 POP5 PPIA PPIG PPIH PPIP5K2 PPME1 PPOX PPP1CA PPP1CB PPP1R11 PPP1R9B PPP2R2D PPP4C PPP4R2 PPP6R2 PPRC1 PPT2 PPWD1 PRC1 PRCC PRG2 PRKAB1 PRMT1 PRMT7 PRP4K PRPF31 PRPF38B PRPF39 PRR13 PRR5 PRSS21 PRXL2B PSAP PSMA1 PSMA3 PSMA7 PSMB4 PSMC5 PSMD2 PSMD3 PSMD6 PSMD7 PSME2 PSMG1 PTBP1 PTCD3 PTGES2 PTK2B PTOV1 PTPN7 PTPRF PUM3 PVR PYCR1 PYCR2 RAB34 RAB3IL1 RAB40C RAB5C RABGGTB RABL2B RAC2 RACK1 RAD23A RAD51 RAD9A RAE1 RALGDS RALY RAN RANBP1 RANBP10 RARS2 RASGRP2 RASSF5 RBIS RBL2 RBM10 RBM12B RBM14 RBM14-RBM4 RBM15 RBM25 RBM26 RBM3 RBM38 RBM39 RBM5 RBM6 RBMX RCC1 RCE1 RDH11 REC8 RECQL5 REEP4 RER1 RETREG2 REX1BD REXO2 RFESD RFNG RFXANK RGCC RGL2 RHCE RHD RIF1 RIMKLB RIPOR3 RIT1 RMC1 RMDN3 RNF123 ROGDI RPIA RPL10 RPL13A RPL17-C18orf32 RPL18A RPL29 RPL36 RPL36A RPL36A-HNRNPH2 RPS27 RPS27L RPS6KA4 RPS6KB2 RPUSD1 RRAGB RRP1 RUFY1 RUNDC3A RUSC1 RWDD3 S100A4 S100A6 SAFB SAFB2 SAP30BP SAP30L SAT1 SAT2 SCNM1 SCRIB SCRN3 SEC14L1 SEC14L2 SEC62 SELENBP1 SEMA4C SEMA4D SEMA7A SERTAD3 SETD4 SETD5 SF1 SF3A2 SF3B1 SFI1 SFPQ SFSWAP SFXN4 SGSM2 SH2B1 SH2B3 SHARPIN SHMT2 SIDT2 SIN3B SIRAL2 SIRT7 SIVA1 SLC10A3 SLC11A2 SLC12A7 SLC14A1 SLC22A23 SLC22A4 SLC25A20 SLC25A3 SLC25A35 SLC25A37 SLC25A39 SLC29A1 SLC2A1 SLC2A8 SLC33A2 SLC35B1 SLC35B2 SLC35H1 SLC36A1 SLC37A4 SLC38A2 SLC3A2 SLC40A1 SLC43A1 SLC43A3 SLC45A3 SLC4A1 SLC66A2 SLC6A9 SLC7A5 SLCO4A1 SLFN13 SMAP2 SMARCA4 SMARCC2 SMC1A SMC4 SMIM5 SMPD4 SNAP23 SNRNP200 SNRNP70 SNRPA1 SNX22 SON SP140L SPART SPG7 SPNS1 SPPL2B SPTA1 SPTB SPTLC1 SREBF1 SREBF2 SREK1 SRPRA SRRD SRRM1 SRRM2 SRRT SRSF11 SRSF3 SRSF5 SRSF6 SRSF7 SRSF9 SSBP4 SSR4 ST6GALNAC1 ST6GALNAC4 STAG3 STARD3 STARD4 STARD5 STAT5A STEAP3 STK11 STK25 STMN1 STOML1 STOML2 STRADA STRIP1 STRIP2 STX10 SUMF2 SUN1 SUPT5H SUPT6H SYNCRIP SYNGR1 SYNGR2 SYNRG TAB3 TACC3 TAF11 TAF1C TAF6L TAL1 TALDO1 TANGO2 TAOK2 TAPBPL TAX1BP1 TBC1D17 TBC1D7-LOC100130357 TBC1D9B TBCCD1 TBCD TCERG1 TCF19 TCF25 TCF3 TCOF1 TCP1 TDG TEDC1 TELO2 TEPSIN TESC TEX30 TFDP1 TFR2 TFRC THAP7 THEMIS2 THG1L THOC2 THOP1 THRAP3 THYN1 TIA1 TIAL1 TIMCC TIMM17B TIMM21 TIMM44 TIMM8B TJAP1 TKFC TLN1 TM2D3 TMBIM1 TMBIM6 TMC6 TMC8 TMCC2 TMED4 TMEM126B TMEM131L TMEM138 TMEM147 TMEM183A TMEM184A TMEM219 TMEM222 TMEM230 TMEM242 TMEM259 TMEM42 TMEM68 TMEM86B TMUB2 TNFSF13 TNK2 TNS1 TNXB TONSL TPCN1 TPM1 TPP2 TPRA1 TPST2 TRA2A TRA2B TRABD TRAK2 TRAPPC2L TRIM10 TRIM41 TRIM5 TRIM65 TRIR TRMO TRMT1 TRMT13 TRMT2A TRMU TRNAU1AP TRPC4AP TSC2 TSEN15 TSPAN32 TSPAN5 TSTD1 TSTD2 TTC3 TTC32 TTC4 TTF2 TTPAL TUBB2A TUG1 TXN2 TXNIP U2AF1 U2AF1L4 U2AF2 U2SURP UBA1 UBAC1 UBAP2L UBE2B UBE2C UBE2D3 UBE2S UBE3B UBE4A UBP1 UBR2 UBR4 UBR5 UBTF UBXN6 UCKL1 UIMC1 ULK1 ULK3 UNC50 UNKL UPF3A UROD UROS USF1 USF2 USP15 USP19 USP21 USP24 USP3 USP54 USP8 VCL VDAC3 VMA12 VMA22 VPS37B VPS39 VPS41 VPS51 WASHC1 WASHC2C WBP11 WBP2 WDR19 WDR26 WDR45 WDR5 WDR55 WDR62 WDR73 WDR74 WDR75 WDR77 WDR90 WDR91 WSB1 XAB2 XAF1 XPNPEP1 XPO6 XPO7 YBX2 YBX3 YIF1A YIPF3 YJEFN3 YKT6 YPEL3 YPEL4 ZC3H14 ZCCHC8 ZDHHC6 ZFAND2B ZFP36 ZFYVE19 ZFYVE21 ZFYVE27 ZGRF1 ZMIZ2 ZMYND8 ZNF266 ZNF274 ZNF276 ZNF280D ZNF350 ZNF451 ZNF544 ZNF584 ZNF692 ZNF746 ZNF76 ZNHIT3 ZRANB2 ZSWIM8 ZXDC
